Paper: PMC7901841
Gene lists read by software from the paper's tables and supplementary files (Rummagene). Names were converted to human gene symbols, whatever the organism studied; row order is not kept.

Column: supp_078121.120_Supplemental_Table_1.xls-LC-MSMS_data-Unnamed_1
Genes (1205): AARS1, ABCB6, ABCE1, ABCF1, ABCF2, ABI1, ABRAXAS2, ABTB1, ACACA, ACACB, ACAP1, ACIN1, ACLY, ACP3, ACSL1, ACSL5, ACTB, ACTR1A, ACTR1B, ACTR2, ACTR3, ACYP1, ADAMTSL4, ADAR, ADD1, ADD2, AFG2A, AGFG1, AGO1, AGO2, AHCY, AHSA1, AIMP1, AIMP2, AKAP13, AKR1A1, AKT3, ALAD, ALB, ALDH16A1, ALDH1A1, ALDOA, ALDOC, ALKBH3, ALOX15, AMIGO2, AMPD3, ANAPC1, ANAPC10, ANAPC16, ANAPC4, ANAPC5, ANAPC7, ANGEL2, ANKRD17, ANKZF1, ANXA7, AP1B1, AP1G1, AP1G2, AP1M1, AP2A1, AP2B1, AP2M1, AP3B1, AP3M1, AP3M2, AP3S1, APBB1IP, APEH, APEX1, ARF1, ARF4, ARFGAP1, ARHGAP21, ARHGAP23, ARHGAP4, ARHGEF17, ARHGEF2, ARHGEF37, ARHGEF6, ARL8A, ARL8B, ARPC1A, ARPC1B, ARPC2, ARPC3, ARPC4, ARPC5L, ARRB1, ASAP1, ASCC1, ASCC2, ASCC3, ASDURF, ATE1, ATIC, ATL3, ATP5F1A, ATP5F1B, ATP5F1C, ATP6V0A1, ATP6V0C, ATP6V0D1, ATP6V0D2, ATP6V1A, ATP6V1B2, ATP6V1C1, ATP6V1E1, ATP6V1G1, ATP6V1H, ATXN2L, BABAM2, BAG6, BANF1, BAX, BCLAF1, BIN3, BLMH, BLVRB, BMP2K, BNIP3L, BOLA2B, BPGM, BRD4, BRK1, BSG, BTF3, BTF3L4, BTK, BUB3, BUD31, BZW1, BZW2, C11orf58, C11orf68, C15orf40, C2CD5, CA1, CA2, CAD, CALR, CAMP, CAND1, CANX, CAP1, CAPN1, CAPRIN1, CAPZA1, CAPZA2, CAPZB, CARM1, CASC3, CAST, CAT, CBLN4, CC2D1B, CCAR1, CCDC22, CCDC43, CCDC6, CCDC62, CCDC9, CCT2, CCT3, CCT4, CCT5, CCT6A, CCT8, CD48, CD59, CDC16, CDC23, CDC27, CDC42BPB, CDV3, CELF1, CFAP43, CHI3L1, CHMP1A, CHMP1B, CHMP2A, CHMP5, CHUK, CIAO1, CIT, CKAP5, CKM, CLASP1, CLINT1, CLN5, CLTA, CLTB, CLTC, CLTCL1, CMAS, CMPK2, CNBP, CNOT1, CNOT10, CNOT11, CNOT2, CNOT3, CNOT7, CNOT9, COL14A1, COPA, COPB1, COPB2, COPG1, COPG2, COPS3, COPS4, COPS5, COPS8, COPZ1, CORO1C, CPEB4, CPOX, CPSF3, CPSF6, CRACD, CS, CSDE1, CSNK1A1, CSNK2A1, CSNK2A2, CTNNA1, CTSB, CTTN, CUL2, CUL3, CUL4A, CUTA, CWC27, CYB5R3, CYFIP1, CYFIP2, DARS1, DBR1, DCAF11, DCAF12, DCAF7, DCAF8, DCTN5, DCUN1D1, DDAH1, DDB1, DDX1, DDX17, DDX23, DDX39B, DDX3X, DDX42, DDX46, DDX6, DENND1A, DENR, DERA, DHRS11, DHRS4, DHX15, DHX16, DHX29, DHX30, DHX36, DHX57, DHX8, DHX9, DIP2B, DIS3, DIS3L2, DLST, DMTN, DNAAF10, DNAJA1, DNAJA2, DNAJA4, DNAJB2, DNAJB4, DNAJB5, DNAJB6, DNAJC13, DNAJC2, DNAJC21, DNAJC7, DNAJC9, DNM2, DNM3, DOCK8, DPCD, DPP3, DRG1, DSG1, DTD1, DTX3L, DUSP4, DUT, DXO, DYNC1I2, DYNLL2, ECPAS, ECT2, EDC4, EEF1B2, EEF1E1, EEF1G, EEFSEC, EFL1, EFTUD2, EGLN1, EHD4, EIF1, EIF1AX, EIF2A, EIF2AK2, EIF2B1, EIF2B3, EIF2B4, EIF2S1, EIF2S3, EIF3M, EIF4A2, EIF4B, EIF4E, EIF4E2, EIF4G1, EIF4G2, EIF4G3, EIF4H, EIF5, EIF5A, EIF5B, ELAVL1, ELMO1, ELOA, ELOB, ELOC, ELP2, EMILIN1, ENDOD1, ENO1, ENO3, EPB41, EPN3, EPRS1, EPS15, EPS15L1, ERH, ESD, ESYT1, EWSR1, EXO5, EXOC1, EXOC2, EXOC3, EXOC5, EXOC6, EXOC6B, EXOSC1, EXOSC2, EXOSC3, EXOSC4, EXOSC5, EXOSC7, EXOSC8, EXOSC9, FABP5, FAM120A, FAM120B, FAM193B, FAM76A, FARSB, FAU, FBN1, FCHO2, FECH, FES, FIP1L1, FIS1, FLNA, FMC1-LUC7L2, FMR1, FN1, FN3K, FN3KRP, FOCAD, FOXO3, FRG1, FRYL, FUBP1, FUBP3, FUS, FXR1, FXR2, FYCO1, G3BP2, G6PD, GABARAP, GABARAPL2, GAK, GAPDH, GAPVD1, GBP1, GCH1, GCLC, GCLM, GCN1, GDI2, GEMIN2, GEMIN4, GEMIN5, GEMIN6, GEMIN8, GFOD2, GHRHR, GIGYF2, GIT1, GIT2, GLG1, GLRX, GLUL, GMPR, GNAI2, GNB4, GNL1, GNPNAT1, GOLIM4, GPHN, GPI, GPX1, GRWD1, GSK3A, GSPT1, GSTM3, GSTO1, GTPBP1, GTPBP2, HADHA, HAGH, HARS1, HBA1, HBS1L, HBZ, HDLBP, HEBP1, HECTD1, HECTD4, HELB, HERC6, HK1, HMBS, HMGB2, HNRNPA1, HNRNPA3, HNRNPAB, HNRNPC, HNRNPD, HNRNPDL, HNRNPH1, HNRNPH3, HNRNPK, HNRNPL, HNRNPM, HNRNPR, HNRNPU, HNRNPUL1, HNRNPUL2, HPRT1, HSD17B10, HSD17B4, HSP90AA1, HSPA14, HSPA1L, HSPA2, HSPA4, HSPA5, HSPA8, HSPA9, HSPD1, HSPG2, HSPH1, HUWE1, HYCC1, HYPK, IARS1, IDH2, IFI35, IFI44, IFI44L, IFIH1, IFIT1B, IFIT3, IGBP1, IGHMBP2, ILF2, ILF3, ILK, IMMT, INPP5D, IPO4, IPO5, IQGAP1, IQGAP2, IQSEC1, IREB2, ISG15, ISOC1, ITSN1, ITSN2, KARS1, KATNA1, KATNAL2, KATNB1, KATNBL1, KCMF1, KHNYN, KHSRP, KIF20B, KIF21A, KIF2A, KIF2B, KIF2C, KPNA4, KPNB1, KYAT3, LAMA2, LAMA4, LAMB1, LAMB2, LAMTOR1, LAMTOR2, LAMTOR3, LAMTOR4, LAMTOR5, LANCL1, LANCL2, LARP1, LARP4B, LARS1, LCN2, LDHB, LEPROT, LGALS9, LIMS1, LMAN2, LMNA, LSM12, LSM14A, LSM2, LSM3, LSM5, LSM6, LSM8, LTF, LTV1, LYPLA1, M6PR, MACO1, MAGED2, MAGOH, MAGOHB, MAP4, MAP4K5, MAPKAP1, MAPRE1, MAPRE2, MARK3, MBNL1, MCM3, MDH1, METAP1, METAP2, METTL13, MFAP1, MGST3, MIB1, MICAL3, MIMS2, MINK1, MIOS, MITD1, MKRN1, MLST8, MSN, MTHFD1, MTHFSD, MTM1, MTMR1, MTREX, MTSS1, MYH10, MYH11, MYH6, MYH7B, MYH8, MYH9, MYL1, MYL10, MYL12A, MYL6, MYO18A, NAA10, NAA15, NAA16, NAA20, NAA25, NAA30, NAA35, NAA38, NAA50, NACA2, NADK2, NAP1L1, NAP1L4, NAPA, NAPB, NAPEPLD, NARS1, NCAPD2, NCAPD3, NCAPG, NCAPG2, NCAPH, NCAPH2, NCBP1, NCKAP1, NCKAP1L, NDE1, NECAP1, NECAP2, NEDD8, NEMF, NF2, NFATC2IP, NFIA, NFX1, NHEJ1, NIF3L1, NKIRAS2, NLE1, NMI, NMT1, NOAZFP, NPHS1, NPLOC4, NPM1, NSUN2, NT5C3A, NUCLEOLIN, NUDC, NUDT21, NUDT5, NUFIP2, OARD1, OAS3, OASL, OGFOD1, OLA1, OTUD3, OTUD4, OTUD6B, OXTR, PA2G4, PABPC1, PABPC1L, PABPC4, PACS1, PACSIN2, PAICS, PAIP1, PARG, PARK7, PARP12, PARP14, PARP2, PARP9, PATL1, PBDC1, PCBP1, PCBP2, PCBP3, PCMT1, PCNA, PCNP, PDAP1, PDCD10, PDCD2, PDCD4, PDCD6, PDCD6IP, PDIA3, PELO, PFAS, PFDN2, PFDN5, PFDN6, PFKL, PFKM, PFKP, PFN1, PGAM2, PGD, PGK1, PGLYRP1, PHB1, PHB2, PHGDH, PICALM, PIH1D1, PIK3C3, PIK3CB, PIN4, PIP4K2C, PITHD1, PKLR, PKP1, PLBD2, PLCL2, PLEK, PLEK2, PLEKHM2, PLPBP, PMP2, PNP, POC1A, PPA1, PPIA, PPIB, PPID, PPIL3, PPIL4, PPP1CA, PPP1CB, PPP1CC, PPP1R12A, PPP1R8, PPP2CB, PPP2R1A, PPP5C, PPP6C, PRDX1, PRDX3, PRDX4, PRDX6, PRKAA1, PRKAR2A, PRKAR2B, PRMT1, PRMT3, PRMT5, PRMT9, PRPF19, PRPF6, PRPF8, PRPS1, PRRC2A, PRRC2C, PSD4, PSIP1, PSMA1, PSMA2, PSMA3, PSMA4, PSMA6, PSMA8, PSMB1, PSMB2, PSMB3, PSMB4, PSMB5, PSMB6, PSMB7, PSMB8, PSMC2, PSMC3, PSMC5, PSMC6, PSMD1, PSMD11, PSMD14, PSMD2, PSMD3, PSMD4, PSMD5, PSMD6, PSMD7, PSMD8, PSME1, PSME2, PSMF1, PSMG1, PTBP2, PTBP3, PTPN6, PURA, PWP1, PXK, PYM1, R3HCC1, R3HDM1, RAB10, RAB11B, RAB14, RAB15, RAB18, RAB1A, RAB21, RAB4B, RAB5A, RAB5B, RAB5C, RAB6B, RAB7A, RABGAP1L, RACK1, RAD21, RAE1, RALBP1, RALGAPA1, RALGAPB, RANBP1, RANGAP1, RAP1B, RARS1, RB1CC1, RBKS, RBM24, RBM25, RBM26, RBM3, RBM39, RBM4, RBM8A, RBMS1, RCBTB1, RDX, REPS1, REPS2, RFESD, RICTOR, RIOK3, RNASEH2B, RNF10, RNF103, RNF11, RNF113A, RNF114, RNF213, RPA1, RPA2, RPA3, RPAP3, RPL10, RPL10A, RPL12, RPL13, RPL13A, RPL14, RPL15, RPL17-C18orf32, RPL18, RPL18A, RPL19, RPL21, RPL22, RPL22L1, RPL23, RPL24, RPL26, RPL26L1, RPL27, RPL28, RPL29, RPL3, RPL30, RPL31, RPL32, RPL34, RPL35, RPL35A, RPL36, RPL36A, RPL37, RPL38, RPL39, RPL4, RPL5, RPL6, RPL7, RPLP0, RPLP1, RPLP2, RPS10, RPS11, RPS12, RPS13, RPS14, RPS15, RPS15A, RPS16, RPS17, RPS18, RPS19, RPS2, RPS24, RPS25, RPS26, RPS27, RPS28, RPS3, RPS3A, RPS4X, RPS5, RPS6, RPS6KA1, RPS7, RPS8, RPS9, RRBP1, RRM1, RSU1, RTRAF, RUFY1, RUVBL1, RUVBL2, S100A12, S100A8, SACS, SAMD9, SAMD9L, SAR1B, SBDS, SCAMP3, SEC13, SEH1L, SEMA4D, SEPHS1, SEPTIN11, SEPTIN7, SERBP1, SERF2, SERINC1, SERPINB10, SERPINI2, SETD3, SF3B2, SF3B3, SF3B4, SF3B6, SFPQ, SH3BGRL, SH3RF2, SHFL, SHOC2, SHQ1, SIAH2, SKIC2, SKIC3, SKIC8, SKP1, SLAIN1, SLC25A3, SLC29A1, SLC4A1, SLC7A5, SLFN13, SLFN14, SLU7, SMAP2, SMC1A, SMC1B, SMC2, SMC3, SMC4, SNAPIN, SNCA, SND1, SNRNP200, SNRPD1, SNRPD2, SNRPD3, SNRPE, SNRPF, SNRPG, SNX27, SNX3, SNX9, SPATA13, SPECC1, SPPL2A, SPTA1, SPTB, SRGAP2, SRP14, SRP19, SRP54, SRP68, SRP72, SRP9, SRPK1, SRPK2, SRRM2, SRSF11, SRSF4, SRSF7, SRSF9, SSB, SSRP1, STAG2, STAM, STAU1, STEAP3, STIP1, STK24, STK26, STK3, STMN1, STN1, STOM, STOML2, STOML3, STRAP, STRBP, SUPT16H, SWAP70, SYN3, SYNCRIP, SYNJ1, SYPL1, SZT2, TAF15, TAOK1, TAOK3, TARBP2, TARDBP, TARS1, TATDN3, TBCD, TBCE, TBCEL, TCF25, TDP1, TDRD3, TEC, TERB1, TF, TFRC, TGFBRAP1, THBS1, THG1L, THRAP3, THTPA, THUMPD3, TIA1, TIAL1, TIMM8A, TKT, TLN1, TLN2, TMCC2, TMEM106B, TMEM50A, TMOD1, TNFAIP8, TNPO2, TNPO3, TNRC6B, TNS1, TOLLIP, TOM1, TOM1L1, TOMM34, TOMM70, TOP3B, TPD52L2, TPI1, TPM1, TPP2, TPT1, TRA2B, TRAPPC3, TRAPPC6B, TRIM10, TRIM25, TRIM32, TRIM38, TRIM56, TRIM58, TRIP12, TRIP4, TRMT2A, TSLIG3A, TSLIG3C, TSNAX, TSPAN8, TTC1, TUBA1B, TUBB, TUBB2A, TUBB4A, TUBB6, TUBG1, TUT7, TXLNA, TXLNG, TXN, TXNDC2, TXNL1, TYW5, UBA2, UBAP2, UBAP2L, UBE2D3, UBE2D4, UBE2O, UBL4A, UBP1, UBQLN1, UBR1, UBR2, UBR4, UCHL3, UFD1, UPF2, UPF3B, UQCRC1, URI1, UROD, UROS, USO1, USP10, USP15, USP16, USP5, USP7, USP9X, UXT, VAC14, VAMP3, VAMP7, VAMP8, VARS1, VAV1, VCL, VCP, VCPIP1, VDAC1, VDAC2, VDAC3, VPS11, VPS13C, VPS16, VPS18, VPS25, VPS26B, VPS29, VPS33A, VPS35, VPS39, VPS51, VPS52, VTA1, VTI1B, WASF2, WASHC2C, WDR20, WDR37, WDR48, WDR53, WDR55, WDR6, WDR77, WDR89, WWP2, XAF1, XPO7, XRCC5, XRCC6, XRN1, XRN2, YARS1, YBX1, YBX3, YTHDC2, YTHDF2, YTHDF3, YWHAB, YWHAE, YWHAG, YWHAH, YWHAQ, YWHAZ, ZC3H4, ZC3H7A, ZC3HAV1, ZMAT2, ZMYND15, ZNF34, ZNF341, ZNF622, ZNF706, ZNF879, ZNFX1, ZRANB2
